Gene lists read by software from the paper's tables and supplementary files (Rummagene). Names were converted to human gene symbols, whatever the organism studied; row order is not kept.

Genes (28): BTN3A2 BCAN OSGIN1 SULT4A1 ZRSR2 AP3S2 GABRE DDIT3 CLDN15 SPINK5 TBX19 TYW1 TMEM183A SAT1 ERAP2 RASSF1 C3orf62 GAPDH MARF1 RBKS PILRB TMEM79 GSDMB CHD2 PSMC3IP ST6GALNAC6 MAP2 MDM4
Column: mmc2.xlsx-Table_S1-Unnamed_1

Paper: PMC11016901
